Paper: PMC5637055
Gene lists read by software from the paper's tables and supplementary files (Rummagene). Names were converted to human gene symbols, whatever the organism studied; row order is not kept.

Column: 12864_2017_4145_MOESM6_ESM.xlsx-mRNA_ANAGEN_vs_TELOGEN_DE_ALL-Unnamed_2
Caption: The mRNA and lncRNA expression levels were analyzed using Cuffdiff v2.1.1 [3**6**]  Differentially expressed genes between anagen and telogen. (XLSX 229 kb)
Genes (2027): PYCR2 GPR63 GMIP SP140 GTF2A2 ECHS1 MRPL23 CLEC14A NOP53 RPLP0 ZHX2 AK5 WIZ TPRG1L THBS4 NR4A3 PSAT1 ZNG1A NAPRT PLAAT3 NDUFB7 SGO1 MTX2 MCEE BPI SLC19A1 ZNF827 GLG1 PFKFB4 UXT HSD17B14 CSDC2 SYT17 MANEAL ACADVL WBP1 RPAP3 ATXN7L1 PLEKHH3 IRX3 ANKRD12 PMP2 TNS4 PPME1 JMJD1C LIPH APCDD1 MLF1 CETN3 GJB6 TMEM62 GATAD2B PSMG4 B4GALT1 ADAM19 LZTS1 UFC1 TLL2 SEC61B LARP4B KASH5 PPP1R18 MGST3 SERPINB9 DOT1L THAP11 NUDT1 TOX4 STIL STARD10 CHTOP MTCH1 CST6 FEM1C CD68 HSD3B7 GATAD2A DGKA GSDMD TCEA3 TSPAN2 TMEM98 CALN1 HSPB6 TMEM223 HS6ST2 KMT5A MSI1 TRAF3IP2 PIK3C2B CCN1 FAM110D HELZ YIF1B BAMBI RDH12 NSUN5 HADHB PSMB4 HDDC3 ZSCAN26 POLR2F DUSP6 PCDHB6 KANK3 RPL26L1 SERP1 GPRC5D GALK1 SEC24D WNT7B MAP1B KRT28 AHCY PARP12 CD207 ZNF414 COL27A1 HOPX GPSM3 SH3PXD2B RPL27 SRMS THRSP HNRNPD PITHD1 S100A2 STC2 GALE BCO2 EXOSC7 FGF21 RGMB TSPO CRTAC1 RNF223 ASXL2 NGEF DGAT1 CXCL9 UBN2 UPK3B ORMDL3 CD2 DUOX1 ZC3HAV1 NFAM1 BCL9L S100A1 THSD7B GNG11 ATP6V1H NFAT5 TP63 PARP8 COL6A3 ATP6V0A4 HSPB8 SCRG1 FFAR4 WDR6 ZNF445 CIAPIN1 C1QTNF12 ANO1 SNRPD3 PURB ZNHIT3 BIRC5 RGS17 TLL1 COL6A2 ETFA PCBD2 NTMT1 PLA2G4F EEF1D VSIG8 EEF1G MEDAG COMMD6 RHEBL1 NALF2 CENPW PSMA4 CRTC2 PIK3R6 NCOA1 TTLL5 DNASE1L2 KRT2 SAC3D1 MRPL28 ATRX SPATA6 SOX5 RPGR R3HDM1 MMGT1 WDR74 KLK12 LRIF1 CASQ2 ATP5MG AP5B1 LMO2 SLC30A4 VSNL1 ARFRP1 PFDN4 ZNF500 PTGIS LRRC8A CHCHD7 NAXD ACAA1 KAZN FBXW5 RAB29 ASB13 ITPA C5AR1 MEAF6 PROCR NCOR2 KRT25 ING2 TRAPPC3 RPS19 CXCL8 ADH5 WDFY4 MAN1A1 ICA1 SDHD TNN PPRC1 EPDR1 DSG3 RUFY4 CHTF8 CUTA ASXL1 SHF POMP KRT72 ITGA5 VEZF1 NCOA6 MYOC FUBP1 ARHGAP17 GNPDA2 SF3B5 KRT26 METAP1D FCSK ZCWPW2 CADM3 TRPA1 UBE4B ASTN1 FDXR PSMD9 RPS29 ATP5PO NPAS2 NDUFB3 NSMF GNMT SLC6A6 SLC25A3 TST PSMA7 JOSD2 AHR SS18L2 ITPRIP ADAM12 PRSS22 CRYM CDC25B NFIA MBLAC1 LRP1 CLDND2 SLC10A5 PATL1 KLF8 OSER1 MAF1 TNNT1 TXNDC17 ZFP1 ANO6 RNF149 CIT CXCL6 POU2F3 CLIP3 CSF3R CISD2 NDUFA11 KCNA3 WASHC3 MFAP4 KRT84 PEA15 ITGA6 WNT10A TNFRSF1A NFKBID LRRC41 TSPAN31 LEMD2 ZNF652 INPP5D USF3 CYTH4 CD2BP2 SMOX LDLR IGFBP3 REL ACOT8 DDAH1 RPS28 ASPRV1 GSR STARD4 UQCRC2 PPP2R3A KLF10 P2RX7 ATP5MK SLC6A8 FYB1 CSAD IKZF4 MPHOSPH9 NDUFS4 JAM3 AQP5 PPP1R2 PAFAH1B3 ROMO1 MIDEAS ZCCHC7 PDE4A CHMP2A TGFB1I1 ATF7 SBSPON FDPS SAMM50 HIVEP3 DCLK3 NHSL1 NFATC1 GYG1 DDHD1 ZFP69 KRT40 TEX30 MRPL27 TGFBI MAML2 RPS12 CTH KCNJ11 PRR11 IRF5 SCAMP4 NCCRP1 PCP4 BMP4 RCAN2 GPR135 TFAP2B SCIMP SLC68A1 MSX2 BHLHE40 ENG STEAP4 BTG1 TRERF1 TCERG1 ARHGEF4 BAHCC1 HNRNPDL TIMM10 ZFHX4 CLCA2 ECM1 CADM4 BPTF RNF213 DIAPH1 TMEM150A CNPY4 ANKRD54 KRTAP3-1 TMED1 COTL1 BBS12 INSIG1 RABGGTB RNF215 LRP4 TP53I13 ABI3BP ZFC3H1 SLC25A6 GUCA1A SETD1B LY6D ZFHX3 EMC10 TMED9 RPTN RFC3 LOXL4 PCLAF HTRA2 HSPG2 TF TRMT10C KRT8 BPNT1 ARL6IP1 AGTR2 MMP19 KRTDAP GLIPR1 NDUFC1 S100A11 COL8A2 SNX11 CA12 MREG CAPN12 SDS IL4R MX2 SYNJ2 SMCP CPVL EEIG1 TNFRSF18 MOGAT1 COQ4 FAM171A1 MVB12A MRPL54 STEAP1 GFPT2 RPL13 ATP5MC2 NFIC PRRT2 ESR1 PFDN5 CHCHD2 MRPL33 RTKN EBPL PADI3 NDUFA1 SACS TIGD3 RPL34 ATP6V0B SAP130 CEMIP TSPAN33 SRFBP1 CCDC73 SHROOM1 LIMD1 FGF5 ATXN2L CREG1 TOX TMEM60 ABLIM1 NDUFV1 VCAN SEMA3G TUSC3 CTTNBP2 GCNA MAP3K14 NDUFB9 PSMB7 GPT LCMT1 CCNG2 SLC3A2 ACOT7 SUPT20H ST6GALNAC6 RAPH1 LAMA3 HTRA3 DNAJC25 EIF2B5 TPGS1 MRPL32 RPS18 NCBP2 ZFP36 WIPF3 AAK1 AR SLPI CMTM8 NDUFC2 HACL2 NDUFB8 NDE1 RPS6KA1 LFNG PSMD13 TDRD6 ARF5 BCAS1 HCFC1 MPC1 TSHZ3 SARAF MOSPD1 AREL1 ZNF629 SLC5A8 PPP3CA HTRA1 TRMT112 RPL15 TARBP2 GALNT17 ZFPM2 MYCN PHB1 LILRB5 AMDHD2 PPIH TAPBP SLC7A11 KIF22 CCNT2 VAMP5 LYN ZBTB20 PPP1R1B SNRPG AARSD1 CD320 ALOXE3 ORMDL1 SLC15A3 RAN NEU2 ZNF75D OSGEP MYO1F STXBP6 LAPTM5 EEF1B2 CNPY2 DENR GMPR RPS21 CD47 IZUMO4 RPS14 TMEM126A IL33 HIVEP2 COMTD1 KRT73 TMEM126B GABBR1 SETD1A SMG7 SULF1 SELENBP1 HSPA2 PPM1H PLEKHG2 C3 IDS UBAP2 AKR1B1 STRA6 THBS2 TXNRD1 GABPB1 SFR1 IQGAP1 STX10 LRRC14 OAZ2 RARA DEPTOR CAMTA2 NR4A1 COL24A1 CXCL13 FRMPD1 JPH2 EIF2AK2 ALOX12B VAT1L SKIC8 ASH1L NPTX2 PLXNC1 ITIH4 CIB2 NFIX FCER2 NXN IRX5 ATP2B2 SIGLEC6 BATF3 POM121 SH3BGR PPIL3 TMEM140 COL6A5 ADGRD1 TFAP2C PFKFB3 RALGAPA2 ZNF713 NUP214 PIAS2 DSG4 PLS1 NRG1 APOE BCL11B GEMIN7 PPP1R10 MED30 MAT1A ZFR ZFP36L1 SH3GL1 NUDCD2 ATXN2 PRR16 GCAT IKZF5 CMBL TNFSF8 UBB GSS LUC7L3 NUDT22 PRRC2C ATP5F1D MINK1 CLOCK PYM1 ANKRD44 DAB2IP ERAP2 HINT1 MANF GRIK5 DCP1B FN3KRP FGR SP2 TP53INP1 FCER1A IL18 DPEP1 NAIP XTBD1 ITGA7 C1QTNF6 FN1 NXF1 CAPN10 KLHL14 SULT4A1 DNAL4 NQO2 FERMT1 PHF12 IL38 ARHGEF19 PON3 HDAC11 PSMB6 MED12 ZFAND6 DIO2 ABCA1 VRK2 FOXL1 AFF2 ERI1 RPL24 CXCR4 KRTAP11-1 S100A8 PPT2 SVBP TIAM2 FAU POU2F1 TBX3 RPL36 KLF11 SLC4A11 GLIS2 NIPAL4 MTSS1 CTNNB1 DUSP12 MIS18A GLIPR2 AUTS2 GPR155 SRD5A3 TSTD1 TP53 KCNK7 ROBO2 PALM3 CACNA1C PTPRJ CALHM6 OSGIN1 CIAO3 PRDM2 ACP1 SGPL1 LDHA ADI1 LRRC8E DPM1 BLNK DUSP23 ADAMTS8 SUCLA2 PTOV1 SUN2 MMRN2 NBN SCN9A AGT HIVEP1 KLK9 PSMB5 KPTN MNT KMT2A IDO1 WASF2 SMC6 IQCE PICK1 HOXA2 TENT5A MYOF PMEPA1 CMYA5 ACKR3 ATP5F1C ADAMTSL4 EFCAB11 KRT74 SSNA1 RPL22L1 ITM2B SOX6 ATP5PB USP42 LYPD3 PXK KLHDC7A HMGCL IMP3 PDRG1 DCTPP1 KRT85 NOX5 SMPDL3B CIRBP ZNF592 EMC6 SCG3 TIMM8B SLC9A2 RPIA WTIP CD93 FGFBP1 BEND5 ARL15 SERINC2 TIGD5 MAPK9 CISD1 APBA1 MAPRE2 COBLL1 ALDH18A1 RPL13A SLC16A13 STK11 HSD17B2 AQP8 MDFI KMT2E NDUFB4 PROSER2 GDI1 ZBTB49 WNT11 CNKSR2 RABAC1 ALKBH7 CRYL1 C1QTNF1 TRAM2 RFX7 CTSZ FAM110A KRT82 NUDT8 CREB3L2 SPHK1 KRT39 MN1 TFPT ARPP21 IL22RA1 COL6A6 PDE1B MALL EMID1 PARP11 CHAC1 GATC OTOR TENM1 LZIC CCDC88A BCL2 MRPL24 NAT9 MSRB1 TEN1 CCL2 WNT16 S100A14 ZNRF2 DAP ZNF532 CARD14 ERGIC1 TMEM209 LCE6A MAN2C1 KRT27 MRPL50 BRD10 BCL9 PPP1R16B MTUS2 DHRS7B APBB1IP IGF2BP3 YARS2 CMC2 DOCK7 U2AF1 SLC35A2 ACADS MYCBP2 GDPD1 NIPAL2 UST NUDT15 SYTL5 SPP1 BAALC CHAMP1 MLLT3 PRDX4 KRT79 DOHH TAF4 SLC39A14 ITGB7 TFEC MRPL18 EPB41 SUMO3 GLT1D1 FOS GOLM2 RPL39 IFIH1 GLIS3 SUDS3 NR4A2 MMP12 SLCO4C1 ITGAX ANXA9 ITSN1 OSMR HTR7 HLF PRXL2A PAOX GLRX2 MEF2A PLXDC1 WDR27 SHQ1 TXNL4A FADS6 MVK ADRA2B MST1R NDUFA5 SEC61A2 CDCP1 EPB41L2 WDR54 ZNRD2 LDHB HYI ACTR2 ENO2 DNAJB2 MAP3K13 RCAN1 FZD3 SSR4 NDUFA6 CCL11 MXRA5 VDAC2 BOD1L1 TRMT61A GALNT10 KRTAP15-1 PSMD4 TSPAN9 PSMB2 KRT1 KLF3 TNMD MCOLN1 EXOSC4 SERF2 HOMER3 GLRX INO80B SNRNP25 MRPL43 STXBP1 BRD2 PANX1 NUDT2 RPRD2 TSLP LRPAP1 UBE2D1 NQO1 FBXL7 TRMU CDH4 LMTK2 DEGS2 CLSTN2 TGFBR3 SERHL2 CCDC30 HPSE TXNDC2 CASS4 UBFD1 FOXJ3 RPL7A PTGS2 SLC26A9 ASS1 SAR1A F11R DEUP1 CHD8 WFDC3 PRSS12 EMC4 LIN54 MRPS33 PDPN RPH3AL PIP5K1C ESD LAMTOR1 CCDC66 ALKBH4 SUGP2 STK10 PSMD6 ACYP1 APOO BCAP31 CFTR E2F2 RIPOR3 SEZ6 AFF1 CD101 AHSA1 RPS3 MVD C1QB RAB5B DAPL1 MKRN1 NSRP1 WFDC1 DPM3 KRT10 SH3BGRL UCP2 BCOR RBPMS2 ARID1A MCM2 CACNA1G EGLN2 SACK1B ABR CRACR2B RUSC1 RHOJ POLR2K LUC7L2 SLITRK2 PDCD4 PTGR2 YRDC GABRP SDF2 SPINK4 ZNF771 PSMA1 NFKBIL1 LIMA1 TP53RK NR2F2 MED8 LAMTOR2 ELOVL3 GPX7 TBX5 NRBP2 PEX11G TSHR FZD2 DCHS2 TMEM41B PRMT2 CCBE1 FOXN3 NDUFS7 MRPL47 CRB3 CARF CLEC5A SH3RF2 RPS27 ARHGAP31 KCNB2 RNF214 AFF3 MRPL51 GPANK1 ETFRF1 OTUB2 ALG12 KCNT1 MRPS16 ATG4B CHGA TUT7 KCNK1 TNFRSF11B PKP3 ZNF142 KRT18 SNRPE ZNF280D NOXA1 FAM193A ZNF385D FRAS1 PEX10 PSMG3 SCPEP1 NIPSNAP3A NGFR PLXDC2 NFATC2 PLA2G2F FOSL2 MEST TWIST2 TAF8 ASAP1 DPCD COL17A1 RPP30 DMAC1 EDN2 MACROD1 NHSL2 P3H2 SH3GL3 RPL37 GDF15 QDPR DEDD2 PTPRZ1 SLC5A1 MID2 NDUFB1 EML5 GHITM AP4M1 GDPD3 LRRC8D GLB1L2 CACNA2D2 TMPRSS11D MMP1 DAB2 RNF222 KCNJ2 SLX9 IMMP1L FLNC PRKAG3 CASP6 CEACAM19 RPS27A SPC25 ANGPTL5 MRPL30 UBXN8 ACTBL2 ST8SIA6 POFUT4 FCGBP SCAPER OAZ1 TMPRSS11E B9D2 SLCO5A1 MYCBP CELA1 ABHD17B ELF4 TTC31 CCDC167 RPS7 MCM5 MEMO1 MRPS26 ZDHHC4 CALHM4 TANK NT5DC1 RBM25 MAOB SLC29A4 SMUG1 PCMTD2 FAM81A ACSM5 NAF1 SERPINA12 KCTD5 PCF11 PAK6 PPM1E BICRAL INO80D FEN1 RNH1 CBX2 TMEM59 HEPHL1 GLT8D2 RPL35 MAFG COL12A1 PHF5A ZNF213 DUOX2 COL13A1 PRPS1 NPHS2 MRPL14 MAPT MRPS6 NETO1 NDUFB10 GJC2 DENND2B ACHE SLC6A15 IL1B DENND4B HRH2 HILPDA LGALS1 BDH1 RABL6 SDR42E1 ASMTL MRTFB MBNL3 IGSF10 RPS3A TMEM208 PLB1 PCDH18 HYAL2 COQ5 ZRANB2 HSD11B1 KIT CA6 SLC24A5 MC5R GLI3 EP300 TSSK3 SARNP SLC6A20 FHL2 HOXC13 AHNAK2 PPP2R1B HSF5 ZBTB25 TGFA IL18BP CORO6 NEDD1 SPNS2 SLC6A14 VNN2 ITPR2 CCN6 CX3CR1 ELP6 GCHFR NDUFA7 CARD6 TMEM18 HNRNPM FYN OAT OLFML2B DSC1 TMEM235 CHCHD1 CREG2 CD86 NKTR IQGAP2 CPA3 TMBIM6 SF3A1 PLA2G4E AQP1 PRLR MATN4 ANAPC2 KRT71 MYL6B TMEM87A HOXC4 FAT1 NSMCE1 PDZK1 CRTC3 CCDC28A IFT27 AAMP IGFBP1 STRN3 KIAA0753 URM1 CENPM CYSTM1 GCDH STS ZNF773 ORC6 DIO3 PLCB2 CNIH3 TINAGL1 CD14 L2HGDH CIDEA TRADD TMEM205 ANPEP SPI1 SAMD5 GGACT SNN LAMTOR5 TPT1 DUSP2 CROCC HOXC8 MAFF SPN NFKBIZ COL5A3 CCS TMEM134 DNMBP ELK4 GMCL1 MYO9A TET3 CD5 TNS2 PRXL2B RPL3 LYPLAL1 RPS19BP1 KRT4 PSMA2 STAR BMAL2 SREK1 SP110 FMNL1 USP30 NUMB RPL27A KLF5 TET1 MAPK13 TIMM21 NAE1 ALMS1 PREX1 ATF5 PODN ZFYVE26 CRNN CRISPLD1 USPL1 IRS1 MYBPH UBA1 HNRNPA0 AURKAIP1 CLEC4F TAF3 KRT32 TNC PYCR3 CDC42BPA S100A13 COBL ATP5PF IL17RB NXT1 TEAD3 PLEKHD1 SLC35F5 XPNPEP2 UTP25 TCAP DQX1 OSTF1 GTPBP6 GNB3 WRNIP1 TRAPPC6A DYNC1I2 TK1 DDHD2 MLXIP PTPRT TET2 VSTM1 CDKN2B ATP5MC1 ANAPC16 DNASE2 CERS6 CCK ZNF287 COMMD8 PTGR1 RHBDF2 SKI CBLL1 PIK3R1 CSDE1 CUBN ZFYVE27 KRIT1 CLEC4G IL20RA USE1 PTPRN2 SRP14 ZNF462 USHBP1 CLDN11 NUDT16 TMEM43 TOMM40 NIPBL NANOS3 ABHD5 SRPX2 ZEB2 DDIT4 PTPA RAI2 GIT2 PSMB9 CCDC102A S100A9 TSKU HMOX2 YIPF1 CPSF7 CNST SCUBE2 ATN1 YLPM1 MRPL21 MYADM FBXW9 ANKRD22 CBS NRG2 ETV3L DTYMK CDK1 SEC14L2 CHCHD5 STK17A ZNF12 OCIAD1 ZNF469 PPFIA2 SLC25A4 CSRP2 ARHGEF28 QPRT ATOX1 LSM5 PHTF2 IGFBP5 CIZ1 DISP1 LMBR1L DLX5 ACOT6 POP5 NOL7 WSCD1 CBLB ARID4A ECM2 ARHGEF25 AKR1A1 PRSS27 NEIL2 VEGFA THEM6 GRAMD1B ZNF341 KRT38 CC2D2A PEMT ARRB1 ELF3 PDE8A KPRP ZNF606 GGH RASSF7 PLIN1 GREB1 TMPRSS4 BEAN1 ELK3 PHACTR4 USP28 ATXN7 DMTF1 CLDN10 SLC25A33 SGMS1 SDC2 ZFP64 SPTBN4 SEC14L1 PTCH1 MIS12 IL16 MPST TTYH3 CCL27 CINP SDC3 S100A7 DENND1A FKBPL ZDHHC12 ZMYM6 HK2 ALDH1A1 SMAD3 CPNE5 DCLRE1B EIF6 SPINT2 RET TRAPPC2 SMARCA1 TFB2M FBRS DDX39A L3MBTL1 PIK3R5 ACAD8 ANKRD66 CLDN16 IL7 SUSD2 YIPF4 ATP5F1E FLT3 RCHY1 BPIFC COL5A1 MARK1 CTPS1 IP6K2 CSKMT LYG2 FAM217A ESM1 HAND2 NEDD8 BEX2 KIF27 VAMP8 CLDN17 TNIK MRPS24 ARSH CD248 PGLYRP4 FSCN1 MACC1 TUBGCP5 LAP3 ARL4A FDX2 COMMD4 NDST4 HPGD PRMT6 TRA2A SLC35D3 EXOSC5 PUF60 SPC24 LCN2 RPL8 PAN3 POLR2H RPS9 ALDH16A1 PARL FABP7 DHRS1 SLC1A4 DBNDD1 TSPAN15 PNLIPRP3 SLC1A1 CLEC2A SMOC1 RPL30 DYNLT2B GPRC5C MIEF2 SCAF4 PGBD5 MYOM3 COL6A1 WNK2 FST MGST2 TUT4 PPP1R14B SELENON SRCIN1 EMX2 ANK2 TMEM101 NIT2 SLC39A8 MRPL41 SPINK7 MRPL34 NT5C3A TMOD4 ABCC2 PDCD1LG2 PALM2AKAP2 SLC15A2 N4BP1 RIN3 UGT8 EPB41L3 SPG7 SOS1 ATOSA MBD6 GBGT1 FAM120A TUBA1C ATP1B1 PRX CTNND2 ASL NPFF FRRS1 SLC9A1 MAP1A ZMIZ1 MYL6 HADH PCDHB14 APC MCRIP2 PEX11B PSPH DGUOK FBXL15 F2RL2 GALNT8 ALDH1A2 SEMA6D PARP3 ATP5F1B RPLP1 SLIRP MAD2L1 SPRED2 ZBP1 FABP9 CCR1 FIS1 TMEM14C ZNF275 STK32A CERS4 MSLN ATP1B2 TMEM255A KAT6B MKI67 PLAUR SLC22A23 KIAA1217 NAA10 ABHD17A PSMD8 HOXC10 TCF7 PDHB HINT2 RSPO3 IL37 SLC2A9 GJA9 ODC1 ZNF593 FMOD TEX9 EMC9 SAT2 DVL3 PKM ANTXR1 MAPK1IP1L AKAP17A PHLDA1 IL1R1 RNFT1 SLC2A4 TNRC6A VPS13A TOMM5 ABCB9 P4HA3 ZMYND8 ATP5F1A ASB1 PIH1D1 ZRANB1 PSMB3 D2HGDH MOGAT3 CLDN7 ANTKMT SERPINE1 CLMN TM2D3 CSF1 NIPA2 PXMP2 TOMM7 ZC3H13 TM4SF18 SERINC1 SNX12 IVD CD44 ZYX HIPK2 RPS20 MTFMT HDHD5 PRDM10 IL31RA SLC15A1 NPHP3 CNNM2 FERMT3 POLR2G AEBP1 LPP TREM1 HSPA14 PANX2 BOLA2 RALGDS ACOT12 LY6G6D KIAA0319L TLK1 KHK TCP11L2 NCOA2 ZC3H6 ZNF800 AQP3 GPT2 TPPP3 NDUFA8 ANKRD46 RPL35A RPL9 MSMO1 PRELP ATAT1 LPAR6 NXPH4 RUFY2 CCDC124 SLC35B4 NSD3 LSM2 PSMA3 ZNF750 LSM1 UNC45A PPP1R15A HAL LRRN3 TNIP2 SSTR2 BCAS4 COL7A1 SLC13A4 WWP1 GJA4 SIPA1L3 CREB3L1 FHDC1 TRMT44 ELN MRPS18C EDNRB TNFSF15 NAA38 TRPS1 PSMD14 B4GALNT1 ZMIZ2 TFAP2A TTC5 GPD1L ADGRE1 BTG2 S100A3 DAD1 AKNA PFDN1 NDUFA13 SFRP4 SMPD1 ZDHHC3 ZNF521 ECI1 NAV1 PRTG RAB22A FXYD5 ZMYND19 BHLHE23 SPEF2 SLC8A1 KLF15 KRT35 WNK1 RNASE1 AQP9 FAM124B RPUSD3 SNED1 FCER1G BEX3 COL14A1 QSER1 TMEM256 HAP1 MCAT LCOR NDUFB5 KLHDC8B SACK1D PEF1 MAL2 STAT3 JUP MRPS12 PDE4B KLHDC3 PIK3C2G U2SURP SLC25A20 ZNF529 OSBPL6 MAN1B1 MKNK1 LY6G5B STBD1 PLA2G4B FAT2 PRRC2A RPA3 BET1L EPHX1 FGGY RIDA PTAFR FLT3LG STOML2 KLHL41 SERPINB7 ELMOD1 IGF2 SKIL LY6G6C CREBBP POLR1H MPEG1 ALDH2 WNT10B SRGAP1 RPGRIP1L MARVELD3 PBX3 EDAR TINF2 TMEM258 SLITRK6 ADIRF FER HSD17B10 HERC4 TCHHL1 CDH2 SAMD4A COXFA4L2 CTSH BIN2 SFRP5 LAMTOR4 GSTA2 SLC16A1 PRDM8 RNF216 SLC40A1 SLC6A2 R3HDM2 SLC8A3 HOXC12 MBD2 CD276 S100A12 MCRS1 CD74 CPQ ANKRD16 CCL24 TNFAIP6 DMAC2L SLC7A5 LOXL2 SPATA24 GJA1 PRR12 TENT4B GPR83 PLEKHN1 ACYP2 DDT KCTD14 ZNF438 SPEN STAC3 CCDC51 DPY30 ULBP3 DLG2 SEMA5A PICALM VRK1 STMN2 FOXI3 PRR14L ABHD8 NDUFB11 SAMD9 GFRA3 KIAA1671 RIN1 ASPSCR1 FAM185A ARSI ZNF783 SIMC1 RREB1 FAM184A LRP2 CCL22 FZD5 OVOL2 ARMC6 NRF1 PGLYRP1 ELF5 SEL1L3 GMPPA EML2 SLC22A31 KCTD19 THOC3 NME2 APCDD1L NDUFA2 LDAF1 ERCC8 CDKN2D ADAMTS9 TCF7L1 SMDT1 ATP6V1F MATR3 TIGD7 COMMD9 SGK3 RXRB PTPN18 EIF2B3 FOXP4 KLF12 RPS8 SFSWAP TM7SF2 HECTD2 RPLP2 TNXB MDC1 IKZF2 RBBP6 CMC1 NUDT14 ISYNA1 EXTL2

Column: 12864_2017_4145_MOESM14_ESM.xlsx-Sheet1-Unnamed_4
Caption: thus play an important role in HF biology as ceRNAs, such as miR-34a-lnc_000181-GATA3 and miR-2**14**  Potential lncRNAs function as competing endogenous RNAs (ceRNAs) duing hair follicle cycling. (XLSX 17 kb)
Genes (24): ITGA3 ECM1 ITGA6 ECM2 GATA3 SMAD3 FN1 MYC BMPR2 KRT74 SP2 IGFBP2 TP53 LAMA3 TGFBR3 PRLR WNT3 COL5A3 TP63 HEY1 TNC NFATC2 IGF2BP3 TGFBI

Column: 12864_2017_4145_MOESM10_ESM.xlsx-lncRNA_mRNA_co_location_results-Unnamed_8
Caption: trans were predicted. For the cis action of lncRNAs, we searched for protein-coding genes **10**  The protein-coding genes within 100 k upstream and downstream of an lncRNA. (XLSX 310 kb)
Genes (1692): TONSL ADIPOQ CNPY3 ADCK5 NLGN2 WDR5 MTCH1 MRM2 THTPA CUEDC2 IL25 GCHFR SYPL2 PAM MS4A1 RMDN3 ARHGEF12 FBLN5 MIER3 KLHL29 CMTM5 FADD CPSF4 FAM131A MAP3K1 TOP1 GCSH COMMD3 FANCM DVL2 PLEKHG5 LYRM4 JAM2 NINJ2 NRP1 TCF25 CACNA2D3 PIEZO2 SCUBE3 PI16 BTC HLF SMTN MCL1 PRR9 LSS HOXC9 CORO2A NUDCD3 PTTG1 POLR2H CLCNKA COG7 SIRAL2 MEX3A PRKAG3 CNR2 MCAM FOXL1 SLC2A5 AARS2 ATP13A2 CALY SETD7 ASF1A RASSF8 RBM15B NUDT1 ADAMTS19 RAD54L2 VPS9D1 FANCA HEY2 RASAL2 ECHS1 FZR1 FAM111B TUBGCP6 GEMIN5 TFAP2A DECR2 TAF4 PAFAH1B2 TMEM141 FIGLA RTN4 HSBP1L1 CBL FAM199X GRIPAP1 PARP3 TAAR8 PKDREJ RAB7A NSD3 CDK2 MAD1L1 GNB3 PHTF2 ACER3 TGFBRAP1 PHF19 SEMA4A PPP2R5D NSUN4 RTP1 SERPINB5 DSE TMEM203 JMY AP1G2 GLOD5 INTS4 MIPOL1 DOCK1 TCP11 ECHDC3 RANBP3 CHD2 CGNL1 ZNRF2 HSD11B1L LIMK1 LARP6 RPTOR TTC27 TRAPPC8 KRT7 SLC26A11 LSG1 NDUFAB1 FAM120B OTUD1 MCM9 RNF220 MTHFSD WDR17 ADNP2 HNRNPM NUP42 CALHM6 BUD31 IL11 ALG8 LMNB1 STX5 TNFRSF19 SLU7 PIK3R3 TNFRSF25 BRAT1 DOT1L TRMT1 CEBPE CDK10 TMC2 KAT2B ZNF148 TIMM17B SLC39A11 ZBED2 AGAP1 ADAMTSL4 PRDM1 HOXC13 DSG4 ZNF382 CFAP36 PDCL3 SIRAL1 ECM1 BBS7 CAPN7 SGPP1 PTPRA MRPL40 NAA15 ZDHHC5 CPSF1 MPEG1 IMPDH1 PLCG1 A1CF SLMAP SLC29A1 HORMAD2 TP53BP2 SUGT1 COL6A1 LCP1 EMP2 S100A12 COL17A1 AGFG1 DNASE1L2 ITGA2 CEMIP CTNND2 PPP1R14D PGLYRP3 OAZ3 TRAPPC3L SPTSSB RNPEP CBR4 CCND3 RELL1 SPMAP2L NAPG ADD2 SLC35A2 NARS2 YBEY AMH CEP135 CTDNEP1 ANAPC5 ADO GPS2 MMP11 TAAR9 IFT22 ELN FUT3 SLC49A3 FRMD8 ITIH3 FOXRED1 ADCY8 ACKR1 GTPBP6 ANO10 SUOX DDAH1 TFCP2 PABPN1 SYNRG ZNF407 AGPAT2 HDHD5 P2RX4 MROH8 IQCF3 BLCAP POMGNT1 RRP15 FOSL2 CD96 SLIT3 ZNF384 ELOA RAD51 MYL6 NPEPL1 NFKBIA NFIC FGFR3 SLC7A5 RECQL4 PLCXD1 DEF8 ECI1 PLCG2 BICRAL CACTIN KNG1 CD4 PARN RAB40C SOWAHB PLCL2 ATP6V0D1 PTPRE CTCF TAGLN GUCA1B OSM CENPE USP42 ZMYM3 NFU1 KMT2E SLC12A8 ACCS IFFO2 CAPN5 STPG1 MINK1 CNOT8 SLC25A1 AGPS VAPB BRD3 TBL1XR1 IGF2 LHX2 MAPDA UPK3A LYST ARHGAP29 G3BP1 GPR162 PSCA HMG20B PDAP1 RHOB TRRAP GLTPD2 CNMD MYO1F THEM6 TULP3 MFRP SDF2L1 PLXNA2 LPGAT1 CALM2 ARHGEF28 TCEAL3 CLDN16 EFS ERBB3 CHAC1 EML6 COL26A1 TTC38 SLC66A1 ARC SUFU ARFIP1 IL7 PNPT1 DDHD1 OGDHL ZNF597 RNF26 DIPK1B OTULINL SIK2 PACSIN1 RRP9 SLC9B2 OMP MEF2D SLC22A15 ZFHX2 KRT85 HDAC6 ZNF469 HOXA13 NOTCH1 KRT80 C1QTNF2 CDHR3 RIOK1 S100A9 NTAN1 DRC5 HHAT SLC16A10 TMEM121B ACTL9 CSRP1 BTBD18 TLCD5 PSMD2 TMOD3 RBBP8NL NMS SNX8 ITGA6 ZFYVE19 ESPN SLC3A2 PEX3 USP5 CCDC122 GLRX2 PATL1 MKLN1 TTC24 PTPN23 GABBR2 NACC1 ZNF394 BCL2 SCN7A PARG LAD1 HES6 TRAF3IP2 COPS7A ENTREP1 GRM7 UGCG ACRBP CAPS PPP1R26 PSMD6 CXCL16 DSG2 ACAD8 TIMD4 OTUD3 ARHGAP12 ASB5 DYNC1LI1 PER2 PCSK6 MICAL2 TJP2 GNPDA2 STK36 TCEAL8 RPUSD4 FUCA1 GEMIN7 ZBTB3 SLA UBQLN4 ZFAND4 PALB2 CDH24 LMOD1 PPP1R12B SLC1A2 BEAN1 ATXN7L1 GDAP1L1 MYC TRPM5 CHRNB1 PDE8B HOXC8 LETM1 EARS2 PSMA7 TRAF1 FOLR2 KCTD11 SDHB SMURF1 SS18L1 ING4 PHYKPL MATCAP2 TAMALIN LSM14B RIC1 WFIKKN1 HSPBP1 TAF13 PMEPA1 KCTD14 ANK3 TRIP13 WNT3A MYL12B SLC25A53 TBC1D2 JPH4 SEC61A1 PPFIBP1 DENND1C COPG1 RASSF6 TCEAL1 IQGAP3 DUS3L HOXA2 WDR74 GUCA1A PSMA5 TUBA1A NUBP1 CD274 CTDP1 GBE1 PPP1R16A PROSER2 APBA2 PLP2 PGAP4 HAUS4 RAB44 LIPA ARID4B TRIM4 RIPOR1 SOS2 GRM2 RAB5B SGCD CDC50B NT5C3A TNRC18 TNNI1 NECTIN1 VAV2 NME4 PARD6A ACD ENSA SEMA5B CD34 FGD2 MANF ACCSL ZMYND15 SLC60A2 ELF3 SLC16A9 RRP36 P2RX7 ST14 FOXO3 ABCD3 TBC1D32 ACOT7 SFR1 PPP1R16B LPAR5 MICAL1 SNX6 BIRC6 TOMM20 PGAP6 DDX56 PLEKHM3 CATSPERD AIMP2 ZSCAN29 LEO1 SLC25A44 MRPS10 PADI6 ARHGEF10L PSMA6 MAPK1 ADD1 BRD9 TMEM63B EFNA5 NIPAL3 SLC2A4 EXOSC9 ITIH4 E4F1 DGKD SLAMF9 NGDN CAND1 MRPL39 FOXP3 MUSTN1 OAF DOCK3 LEP SUPT7L CHST10 POU2F3 JAKMIP3 TMEM131L ADIG BANP MRPL33 KLC4 PIANP TEX36 THRSP NAXD CLDN15 ZNF414 TAF1 IER2 SLC48A1 RRN3 SORT1 CAGE1 RAB33B NAV1 STIMATE LAPTM4A ASXL1 GPT KHSRP SPARC ANKRD10 SPATA2L VMO1 ILKAP PHF23 TRIO TBXA2R RNF152 MED11 MED19 EPHX1 DLGAP1 GGA2 HDAC7 PRR22 SLC24A3 C5 NAA60 CLDN7 GARIN5B GPN1 THEM4 ESX1 EIF4G1 TK2 TRIM29 ITGAV ARPC1B ZP3 RPN2 SYT5 MMS22L SLC6A1 TG BDH2 ADGRA3 GLRX5 CA6 EIF2AK1 XYLT1 HOXC4 DUSP23 PANK3 TXNL1 ADA2 CCN4 KIF9 ITPKB ZHX3 VPS4B RWDD1 TXNDC2 LAG3 GJC3 RAD51C ZKSCAN5 BCL10 DPYSL4 GNL3 FBXL18 NCOA7 DDT ARF1 SLC39A4 SSR1 CCDC22 TEX14 PRKCH EGR2 SLC11A2 VEZF1 HSP90AB1 RPL11 INPPL1 PON1 PIP5K1C HNRNPUL2 RPS6KA5 GASK1A STXBP4 ITGB1BP2 MAPK8 ZNF215 F3 TBC1D22A CACNA1F RSPH10B NUDT4 TAF6 ARIH1 INKA2 LMBR1L DOK7 TRAF7 ELAPOR1 NSMF RAB31 TMEM144 DUSP14 EIF4A3 PMEL ACSS1 PAOX CRADD POLR2G SMIM15 CHAT TAF6L TMED4 SLC35B2 PPIL6 ATP5MC2 POFUT3 IGSF9 LRATD2 GOLPH3L FUCA2 SLC4A1AP RNF20 TAGLN2 RPL36 TMEM270 KCNC2 KRT82 IKZF4 USP22 SLC2A9 RPS10 RAP1A CPB2 ZC3H12B XIAP UBLCP1 GTF2F1 ARRB2 AJUBA MMD PHLDA3 OSBPL10 RAPGEF3 SIDT2 HOXC11 MYL10 ZFAT MRPL14 CUX1 CAPN11 ALKBH7 TMEM53 MCRIP2 NUDT11 PDE6B RAD54L ACER1 TSPAN9 THEM5 TSHZ1 NNAT ATXN7L2 PADI2 ECE2 NOCT HNRNPAB GIPC3 ARHGAP22 PKIB LHFPL3 SMCP HEXA MRPL22 ZRANB1 PYGL SERPINB13 MLLT1 PRICKLE3 HSD11B2 POU6F1 IL20RB RPL7L1 MESD LRBA TNNT1 TGM7 TSC2 RAB5A LANCL2 YPEL1 RAB11FIP3 ACAP1 CLCN3 RO60 SLC9B1 WDR35 CLDN1 PITHD1 AP4M1 SRSF6 MCM7 USP35 RORC AK9 HHLA2 HS3ST5 ENTPD1 IFIT2 ZFR P3H3 KLHDC4 OSBP2 LIF SMUG1 RMND5B CPLX2 SNX12 ZNF461 DDX20 LTBP3 WDR82 IFNE ELF2 HOXC10 BIRC3 SLC25A41 GNMT PRRT4 PRAP1 SYP OTOA VPS18 CRIM1 HRG CADM1 RD3 JPH2 SLC68A1 TGM5 PDE5A PEX6 LRRC8C TMEM63A BRSK1 SLX4 ANKEF1 WDR1 MS4A3 MPV17L CALCOCO1 PSMB5 NDUFAF2 AVL9 SLC2A11 IP6K3 COL6A2 PSMG3 TEAD4 TUBB3 CNDP2 COLQ PDZD2 THY1 GJB1 GTSE1 PARD6G TRIP11 NRIP1 CNPY4 ZNF366 MAK16 ADARB1 ITGA4 ZNF174 C1QTNF5 APCDD1L GAK FITM2 PA2G4 CABIN1 IVL KLHDC3 HOXA4 AGRP ZNF418 TFAP4 PEDS1 PIP5K1B TMEM184A CAPN2 ZSCAN25 HRH3 NUDT15 SREBF1 TBC1D16 NOXA1 ING1 GLIS2 ZNF655 TNFRSF13B FAM193A TNFRSF21 MBLAC1 PQBP1 RPS26 PKD1 METTL6 ARHGAP39 TMEM44 COL5A1 CIBAR2 FAM171B TLR2 TAF8 SRL TUBAL3 CLPP HDDC2 NWD2 PCCB CHMP6 MEA1 KIAA0319 PRAM1 ACTR5 ASGR2 RUVBL1 MS4A7 NOD1 SMC1B GNG4 HOMEZ PADI4 VPS28 ALG9 NOP56 HOXC12 TRMU NHP2 SLC44A3 ZNHIT6 GALNT1 DTX2 SLK SPATA4 SMARCB1 IPCEF1 WWC3 VMAC CPXM1 CFAP45 TMEM190 TUBB4A CACNB2 PEX12 CNN3 ACADVL BRICD5 NR4A1 BOLL CCNY SSR2 NTHL1 ANKRD31 TECPR1 DYNLL2 KIF3B ASB1 CATSPERB CMTM6 JAK2 MANBAL CD2AP YAP1 SERTAD4 FGGY PLXNB2 TPPP PPP3CC PLXNC1 PTGR3 HDAC10 VAPA FHDC1 LYPLA2 POC1B IFT70A UPK3B R3HDML NFKBIE BTBD3 SLFN14 BACE1 SLCO4A1 TLR8 SCG2 IQCE CPNE5 MYL6B PSD TSLIG3B TEX264 SRSF1 TTC9C CAMKK2 UROS RELB SMCO2 OAZ1 UBE2N CACNA1A HOXC6 INO80 IQCF1 FXN USP40 OSBPL1A TXNL4A NDRG1 GLT8D1 CAPN15 HSPA9 NBAS TNK1 SLC19A3 NEUROD1 SDC1 KLHL32 GFOD2 ZNF75D LIN7A STX3 TP53I11 EBF4 CALHM5 EAPP WNT7B HOXA3 SMPDL3A ANXA2 GJA1 ABHD5 ZC3H10 RBM34 MFSD12 ESYT1 LMTK2 TMEM102 TCF12 CLCN2 PRSS48 STX7 FETUB SNRPE MOB3A RFC4 SPCS3 GUK1 LRRC8B ABHD12B MCM3AP ZNF644 WNK1 PLD2 FGFR1 LIMD1 MRPL55 ACACA TMEM223 FOXH1 SUCLA2 HOXC5 SLC7A3 RPS6KA2 LCMT2 NEURL4 CCDC6 TMEM86B NR5A2 BBOX1 SACK1D ZFAND1 ABCA6 UBFD1 TADA2B ZMIZ2 PRORP GBF1 SPEM1 FIS1 TAF1B ZNF529 SLC29A4 SLC7A8 B3GNT6 YIPF7 IPO9 PLCXD2 MRTFB CWC27 RIPOR3 GPR61 HOXA6 ZNF146 BAIAP2 MAPK11 ISLR2 TMTC1 L3MBTL1 GRHL1 SPDEF ALOX12 ZNF706 EEPD1 ZNF565 FERMT2 TMEM256 FHL2 MTCL1 RIPOR2 SMARCC2 TRERF1 FAM110B NECAP2 TPM1 TRIM2 IFT54 EIF5A ALAS1 SACS SNCAIP KIFC2 SWT1 SPCS1 CHRM1 ZSCAN21 IQCF5 CARD14 DNAJC17 SYNDIG1 SNX16 PPP4R3B THPO SULF2 APLP2 VPS8 FTCD ZNHIT1 RAD23B HIVEP2 DOK5 SLC16A11 TLN2 TOM1L2 EGFL7 BCL6B SRP9 GFPT1 CMTM7 NDUFS5 TMEM170B UCHL5 RNF214 MRPL42 CCZ1 BIN3 TSPAN1 EDEM3 RCC2 RYBP CCAR2 SLC38A2 ADAMTS10 AP2B1 MORC2 EXT2 TMEM100 PON3 KLHL18 GLUL MED4 ST7L RPS3A CTNND1 MTMR12 KDSR FAT1 ZZZ3 KCND3 NEK4 TUBA1B SLC33A2 DLL4 LY6D ATG7 WDR90 ITPR3 ABRAXAS2 SYPL1 ASGR1 GATA1 CHL1 CYRIB USP53 SYDE2 VPS26B FUOM MYBPHL SLC32A1 VCPKMT PPIP5K2 TC2N SLFN12L HOPX TEKT5 LYNX1 LARS2 TM4SF5 IFIT3 ITGA1 ZNRD2 TEDDM1 LRRC63 BCO1 SARDH KLF11 UBR4 PDE11A NET1 FRMD4B SACM1L GML ANTXR1 RHOV CH25H DLL1 PALLD ALDH5A1 TMEM179B RBM45 EAF1 ELF1 LYPD2 LYPLAL1 FAM53B IFRD1 IFT38 KCNJ16 TDRKH AMIGO1 GIN1 IL17RA CNDP1 EIF3B ENPP2 NFAM1 CLPTM1 HOXA11 CELF6 CD207 RNASEK NAXE LRRC1 BMI1 ERC1 CDCA3 MIGA1 SCYL1 TIGD3 PPM1M ATOX1 TNC CDKN1A GRIN3A NTSR1 ICE2 MACF1 PCNT PMS2 LETMD1 NEK2 FKBP9 GPATCH4 NDUFC2 TRIB2 ZBED5 MATN3 GPR143 SACK1B NIN PLGRKT RNPS1 SH3BP5 PP2D1 CDYL SLC66A2 TIMM17A NLRC3 ARMC2 MS4A13 CTTNBP2NL LETM2 OOSP2 CARMIL2 TMEM151B RBM28 LARGE1 IZUMO4 FABP7 GARIN4 FOXC2 POU2F1 PCGF3 OSER1 SLAMF8 PUM2 DCAF1 KCND1 SPAG6 SCN9A TPRN RUBCNL YBX2 GUF1 ZBTB4 MAPK6 ANO1 IMPA1 GMNN ADAT2 PRKAR1B PTPN1 PIM2 LRRC24 TADA2A MINAR2 CADM3 LYL1 RAB26 CDC45 PTPRH GLYCTK STRA6 LRRK2 MASP1 SLC38A1 RNF125 AKIRIN1 ATP9A STAG2 PRSS12 YPEL4 PPP1R9A NRXN1 ZBED6 TMEM150B JPH3 MSX2 KMT5C N4BP3 ZNF789 USP6NL LMNA TMEM254 DHRS7B GPR45 ATP5MF RPP40 GRPEL1 HMGCL SPIRE2 DNAH1 APMAP PSMB11 PPARA SH3D19 CHD7 VOPP1 NXF1 PLOD1 CFAP43 DSG3 FOXA1 WDR47 SPATA33 SLC35G2 CRACD SPATS1 NFKB2 CLASRP ANLN CUL7 GAN VPS16 SETD9 DOHH GLI3 MRPL16 SLC10A5 PDZRN3 CD180 MOXD1 REP15 CLP1 MRPL2 NPC1L1 GAB2 KPNA7 TTLL4 PSMB6 CNKSR3 CHMP1A CDH4 HHEX TSC22D2 PPP1R12C CENPN GCNT4 BABAM2 PIGQ PSPN PDLIM2 LRRC41 TARS2 PLEKHJ1 AP5Z1 H6PD TPD52L1 ERCC6 ABCA9 PPP6R1 CHRD SORBS1 HRH2 EFHB PKDCC PDCD1LG2 PPFIA1 GHRH SLC25A23 PPP2R1B AFM CUEDC1 PLEKHA7 ZDHHC7 DHX15 CYRIA TRIM9 SRPRA FOXK1 NETO1 ACKR3 TGIF1 THAP12 SNAP25 RBKS JSRP1 TCTN3 ACIN1 SMIM43 TUBGCP2 OTUD5 LAMTOR2 TMEM95 CA5A LRPAP1 USP2 RPRD2 PTCD1 TMX2 ZNF618 ADCY9 LONP1 MIS18BP1 PML TLR9 IVNS1ABP NONO SPRR3 NEIL3 LRRC14 ANKS1A POLN NDOR1 SCLY GRHL2 ISLR FLNB BCCIP NLRP14 MTERF1 RNF175 VSIG8 DSG1 PLB1 THYN1 SLC6A6 SGSH YWHAG KRT84 DNAAF3 MLST8 ENPP1 KNL1 CHRNE ELP5 DUSP6 RNF213 ERAS SCAP ATF3 FAM43A SYNE3 ARL15 IBA57 OGDH SNRK TMEM11 NFATC2 RAB25 PRICKLE2 ZCCHC18 GOLPH3 COL23A1 MS4A5 DLGAP2 CEP72 SSC4D KIAA0513 MS4A2 TLE4 NFIX RASGRP1 UNC93A UCN3 FABP5 CACNA1C LURAP1 SEMA5A GJC2 ZNF214 CCDC34 CCDC33 PMF1 PGLYRP4 PKD1L2 SMPD2 CAPN8 ZNF3 HOXA1 PCSK7 SLC25A45 NCK1 PLA2G5 RAB20 INPP5J STX10 SORBS3 DSP FBXL15 PAMR1 MUL1 ATP5ME CRB3 PLAC9 IDH3B SH3BP2 WNT2B ATMIN ITIH1 KCNJ2 COPS6 SLC22A17 VDR FZD5 PLCB1 MRPS9 CTR9 PLSCR3 CCN1 IQCF6 TBL1X SLC16A13 TGFBR1 B3GALT2 SFMBT1 CAPZB TOM1L1 EIF4G2 RAI1 ANKRD61 CSRNP2 USP33 PPP3R2 MAB21L3 AGA KBTBD2 EIF4A2 NPTX2 CFAP184 TCN1 FYN KCTD21 INSL6 CST7 GRHL3 SF3A2 GATA5 LAS1L NDUFA11 LHPP BCL2L2 CALHM4 ATG5 CD164 MLF2 CCN2 TLR7 IQCF2 HMCES GAA PCED1A TMTC2 CDH5 IFT57 RAD52 EEF1AKMT2 CROCC SPATC1L SLC18A3 NDST3 FCRL6 CCNA2 CLEC4F BEX4 PLOD2 LY86 SF3B1 STX16 STAG1 ALDH18A1 POC1A TUBA1C BHMT RCAN3 GALE TUBGCP4 PON2 SGK2 RHBDL2 ETF1 DHH ZC3H11A NSD2 SOX9 AIG1 ZFTRAF1 ZNF276 LELP1 SLFN11 CDC73 AIM2 FGF11 KBTBD12 PELP1 PTCRA HRH1 CST3 INTS1 B3GALNT2 TTC6 TNIP2 MTG2 CARD11 GABARAP TBC1D14 NCAPD3 CLRN3 CLPB TBCE MAPK12 GCNT2 NDUFC1 LSMEM1 SNTB1 TEX11 KIF11 CCNJL AP3D1 PDXDC1 ZBTB24 SPINT1 SDR42E1 APCDD1 MYOZ2 ZNF70 ZKSCAN1 PACRG FABP2 REV3L KLHL7 PPP1R3F DBH SLC49A4 RALGAPB JRK MAGIX CCDC40

Column: 12864_2017_4145_MOESM8_ESM.xlsx-Sheet1-Unnamed_2
Caption: keratin-associated protein (KAP), which were markedly up-regulated in anagen compared with telogen (Additional file **8**)  Differentially expressed KRTS and KAPs. (XLSX 14 kb)
Genes (32): KRT28 KRT1 KRT78 KRT73 KRT32 KRT2 KPRP KRT40 KRTCAP2 KRTAP15-1 KRT35 KRT7 KRT4 KRT18 KRT8 KRT25 KRTAP11-1 KRT85 KRT39 KRTDAP KRT23 KRT82 KRTAP3-1 KRT26 KRT71 KRT6A KRT38 KRT10 KRT77 KRT27 KRT84 KRT79

Column: 12864_2017_4145_MOESM1_ESM.xlsx-Sheet1-Primers
Caption: the following conditions: 95 °C for 60 s, 40 cycles of 95 °C for **1**  Primers used in quantitative PCR analysis. (XLSX 9 kb)
Genes (7): DSG4 FGFBP1 TNC KRT84 KRT35 ACTB HOXC13
